Gene lists read by software from the paper's tables and supplementary files (Rummagene). Names were converted to human gene symbols, whatever the organism studied; row order is not kept.

Genes (16): C4BPA, CACNA2D2, CCNA2, CCNB1, CYP4B1, DLGAP5, FOLR1, HJURP, MYBL2, PGC, RRM2, SFTPB, SFTPC, SFTPD, SLC2A1, TK1
Column: Table1.xlsx-Table_S3-Table_S3_The_primer_sequences_of_the_genes

Paper: PMC11634853
